Source: Rummagene, which extracts columns of genes from supplementary tables. Genes are given as human symbols even where the study used another organism, and not in the table's order.

Genes (40): ADAM9, LAMC1, ARHGAP35, QSOX1, HMGCS2, DTNB, CASP14, DBR1, RAB8A, ACP3, UBE2K, HSPB1, KPRP, ACTC1, ANXA2, STAM, TOR1AIP1, NDRG1, TAGLN, POLA1, DCD, ACTA2, WDR7, USP39, ST14, YWHAB, NUP88, DDX42, MICAL1, DES, SHROOM3, SLC4A2, FHIP2A, TTN, KLK3, NOC2L, BLMH, SNX2, MALT1, PTGFRN
Column: 12943_2014_Article_280.pdf-3-Gene_name

Paper: PMC4320819
